Paper: PMC13517408
Source: Rummagene, which extracts columns of genes from supplementary tables. Genes are given as human symbols even where the study used another organism, and not in the table's order.

Column: v1.xml-Table_1-Name
Genes (7): ATF6, EIF2AK3, GSDMD, HSPA5, IL18, NLRP3, TXNIP
